Gene lists read by software from the paper's tables and supplementary files (Rummagene). Names were converted to human gene symbols, whatever the organism studied; row order is not kept.

Genes (49): KCNB1 AQP5 KCNAB1 CLCNKB ATP1A2 AQP4 CLCN5 KCNA7 CLCN4 AQP7 KCNAB2 KCNC1 KCND1 AQP10 KCNB2 KCNA3 ATP1A4 KCND3 AQP9 AQP1 KCNC2 AQP2 AQP12A KCNA1 ATP1A3 KCNA2 KCNC3 AQP11 KCNA10 KCND2 AQP6 AQP8 AQP3 KCNA6 KCNA4 CLCN7 KCNE1 ATP1B1 ATP1A1 CLCN3 CLCN6 KCNA5 CLCN2 CLCN1 KCNAB3 ATP1B3 ATP1B2 CLCNKA KCNC4
Column: pone.0083345.pdf-3-Gene

Genes (49): KCNQ1 KCNJ15 KCNK15 KCNH2 KCNH5 KCNK10 KCNJ8 KCNK2 KCNJ16 KCNK3 KCNJ13 KCNJ3 KCNN3 KCNJ5 KCNN2 KCNH4 KCNJ12 KCNN1 KCNJ10 KCNH1 KCNH6 KCNG3 KCNK16 KCNH3 KCNJ9 KCNG1 KCNK4 KCNG4 KCNJ2 KCNK17 KCNJ4 KCNG2 KCNK5 KCNK13 KCNQ2 KCNK7 KCNJ11 KCNK9 KCNH7 KCNN4 KCNJ6 KCNK6 KCNK1 KCNF1 KCNJ14 KCNH8 KCNK18 KCNJ1 KCNK12
Column: pone.0083345.pdf-3-Gene_1

Genes (49): SLC9A3 SCN5A SCN4B SLC12A5 SLC4A9 SCNN1A SLC12A7 SCN4A SCNN1G KCNS2 SLC9A5 SLC4A5 SCN8A SCN1B KCNV2 SCNN1D SLC9A6 SCN3A KCNT1 SLC9A2 KCNS1 SCN2B SLC12A4 SLC12A3 SLC12A2 SLC9C1 SCN7A SLC4A7 SLC12A6 SLC12A9 SLC4A4 SLC4A2 SCN10A SCN9A SCN3B SLC4A10 SLC4A1 KCNS3 SCN2A SLC12A8 SCN1A SLC4A8 SLC12A1 SLC4A11 SLC4A3 KCNV1 SCN11A SCNN1B SLC9A1
Column: pone.0083345.pdf-3-Gene_2

Paper: PMC3877019
